Gene lists read by software from the paper's tables and supplementary files (Rummagene). Names were converted to human gene symbols, whatever the organism studied; row order is not kept.

Genes (9): AGPAT2, CDS1, DGAT2, FAAH, GPAT3, LIPE, LPIN2, LPL, PNPLA3
Column: 12967_2016_Article_1098.nxml--Symbol
Caption: and “Triacyglycerol biosynthesis” was found only in the MP of rats receiving HPG (Table **8**)  Triacylglycerol metabolism-related pathways activated by daily injection of HPG solution as compared to Sham controlFAAHLIPELPLPNPLA3AGPAT2CDS1GPAT3DGAT2LPIN2

Paper: PMC5153908
